Paper: PMC3395595
Source: Rummagene, which extracts columns of genes from supplementary tables. Genes are given as human symbols even where the study used another organism, and not in the table's order.

Column: pgen.1002791.s009.docx-0-Associated_Gene
Caption: were validated, showing consistent association between the GWAS discovery and Phase I validation samples (**Table S3**)  A: Associations of the 39 fast-track replicated SNPs from the GWAS scan. B: Associations of 39 SNPs in GWAS scan and validations.(DOCX)  Click here for additional data file
Genes (26): LHX5, CHD6, CMYA5, NEDD1, IGSF9B, PODXL, PC, ITGB1, ADCY10, TUT7, CD163L1, LRP1B, PTPRD, SYNJ2BP, THSD7A, HLA-DRB1, GRIK1, SAA2, TBC1D1, TMTC1, PAPOLA, LILRB2, TRAT1, ARL4D, CX3CL1, KIF5C
